Paper: PMC11402453
Gene lists read by software from the paper's tables and supplementary files (Rummagene). Names were converted to human gene symbols, whatever the organism studied; row order is not kept.

Column: main.nxml-Table_1-Gene
Genes (10): ACTB, ACTG1, APC, CCR7, DDX39B, FOXO1, FOXO3, PHLDA1, TAP2, TDP2
